Gene lists read by software from the paper's tables and supplementary files (Rummagene). Names were converted to human gene symbols, whatever the organism studied; row order is not kept.

Genes (10): ATP5PF, F3, F12, F11, F8, F5, F7, F9, F2, F10
Column: cells-14-01909.nxml-Table_1-Latent_Features

Paper: PMC12691381
